Gene lists read by software from the paper's tables and supplementary files (Rummagene). Names were converted to human gene symbols, whatever the organism studied; row order is not kept.

Genes (11): ACTG1, ARL17A, HLA-DQA2, HLA-DQB1, HLA-DRB1, HOXB3, KANSL1, LRPPRC, LRRC37A, LRRC37A2, PLEKHM1
Column: 12881_2020_Article_977.nxml--Gene
Caption: as rs3129753. The Venn diagram in Fig. 3 is derived from Tables 7 and **8**  GTEx Handgrip GWAS data with eQTL aggregated SMRLRPPRCHLA-DRB6HLA-DRB1HLA-DQB1-AS1HLA-DQB1HLA-DQA2PLEKHM1LRRC37A4PRP11-798G7.8DND1P1RP11-707O23.5CRHR1-IT1MAPT-AS1KANSL1KANSL1-AS1RP11-259G18.3LRRC37ALRRC37A2ARL17AHOXB3ACTG1

Paper: PMC7041234
